Paper: PMC10310868
Source: Rummagene, which extracts columns of genes from supplementary tables. Genes are given as human symbols even where the study used another organism, and not in the table's order.

Column: mmc1.docx-1-Name
Caption: Multimedia component 1
Genes (10): JAK2, ESR1, ERBB2, PIK3CA, CYP3A4, MTOR, HSP90AA1, PTGS2, STAT3, MAPK8
